Paper: PMC6071032
Source: Rummagene, which extracts columns of genes from supplementary tables. Genes are given as human symbols even where the study used another organism, and not in the table's order.

Column: brainsci-08-00116.nxml--Gene_s
Caption: of rs11140810 with markers of H3K27 acetylation (linked to active transcription) in the brain (**Table 4**)  Genes regulated by prominent NTRK2 SNPs in this study, along with their associated functions and pathways. Sources: GeneCards human gene database [31] and UniProt [42]SLC28A3AGTPBP1HNRNPKMIR7-1NAA35
Genes (8): BDNF HAP1 NGFR NTRK2 RCOR1 RILP SIN3A SORT1
